Paper: PMC11350193
Source: Rummagene, which extracts columns of genes from supplementary tables. Genes are given as human symbols even where the study used another organism, and not in the table's order.

Column: 41598_2024_65787_MOESM3_ESM.xlsx-AP_MS-Gene_Names_primary
Genes (16): CACHD1, CALCB, DTNA, DTNB, FTH1, GAPDH, KLHL15, LGALS3BP, SNTB1, SNTB2, TLN1, TLN2, TNS2, USP9X, UTRN, VCL

Column: 41598_2024_65787_MOESM3_ESM.xlsx-BioID-Entry_Name_1
Genes (52): ACACB, ALDH18A1, APC, ARF3, ARF4, BCAR1, BRCC3, CEP85, CRKL, CSK, CUL3, CYLD, DDX50, DLG5, DTNA, DZIP1, ERBIN, GIT1, HYOU1, KANK2, LIMD1, LPP, MACF1, MYH10, NOP2, NOP53, NOP56, PARD3, PCM1, PEAK1, PGAM5, PHB1, PKP2, PKP4, PLK1, PPP1R13B, PRKDC, RAB10, RAB6A, RAD50, RBP2, RPN1, SNTB1, SNTB2, SVIL, TES, TLN1, TLN2, TNIP1, TNS2, TRIP6, UTRN

Column: 41598_2024_65787_MOESM3_ESM.xlsx-BioID-Gene_Names_primary
Genes (85): ABRAXAS2, ACACB, ALDH18A1, APC, ARF3, ARF4, ARHGAP22, ARHGAP32, ARHGEF7, ATP1A1, ATP2A2, BABAM2, BCAR1, BRCC3, CAD, CEP85, CRKL, CSK, CUL3, CYLD, DBT, DDX39B, DDX50, DLG5, DST, DTNA, DZIP1, ERBIN, GIT1, H3-5, HNRNPA2B1, HSP90B1, HYOU1, KANK2, KLHL15, LIMD1, LPP, MACF1, MARS1, MYH10, NOP2, NOP53, NOP56, NOTCH2, PARD3, PCM1, PCMT1, PEAK1, PGAM5, PHB1, PKP2, PKP4, PLEKHG1, PLK1, PPP1R13B, PRKDC, PXN, RAB10, RAB6A, RAD50, RANBP2, RPL28, RPL35A, RPN1, SEC16A, SERPINH1, SNTB1, SNTB2, SPATA2, SVIL, TES, TLN1, TLN2, TNIP1, TNRC6B, TNS2, TNS3, TRIP6, TUBB2B, USP11, USP54, USP6NL, UTRN, VANGL1, VANGL2

Column: 41598_2024_65787_MOESM5_ESM.xlsx-Sheet1-GeneName
Genes (80): ABRAXAS2, ACOT1, APC, ARHGAP22, ARHGAP32, ARHGEF7, BABAM2, BCAR1, BRCC3, BRMS1L, CCDC88A, CEP192, CEP55, CEP85, CHLSN, CSK, CSTPP1, CTNNAL1, CUL3, CYLD, DLG5, DNAJA3, DST, DTNA, DZIP1, ERBIN, GIT1, GRPEL1, HAGH, HYOU1, IRAK1, KANK2, KIAA1671, KLHL15, LIMD1, LPP, MACF1, MAP4K4, NOP53, NOTCH2, PARD3, PCM1, PEAK1, PKP2, PKP4, PLEKHG1, PLK1, PLS3, PPP1R13B, PPP6C, PXN, RAB21, RAB35, RAB6A, RELA, SAR1A, SIPA1L2, SLC2A1, SMC3, SNTA1, SNTB1, SNTB2, SPATA2, SURF6, SVIL, TES, THOC7, TLN1, TLN2, TNIP1, TNS2, TNS3, TP53, TRIP6, TTC28, USP54, USP6NL, UTRN, VANGL1, VANGL2
